Paper: PMC13814554 (part 3 of 4)
Gene lists read by software from the paper's tables and supplementary files (Rummagene). Names were converted to human gene symbols, whatever the organism studied; row order is not kept.

Column: mmc6.xlsx-A7825_Partition_2_GAM-gene_short_name; mmc6.xlsx-A7825_Partition_2_GAM-gene_id
Genes (6): ASB1, BCLAF3, CA10, DLK1, SLC35D4, USP32

Column: mmc6.xlsx-A7825_Partition_3_GAM-gene_short_name; mmc6.xlsx-A7825_Partition_3_GAM-gene_id
Genes (16): ADSS2, ARHGAP15, BLOC1S6, COA6, EIF4H, MCPH1, NKIRAS2, PNPLA8, PRMT2, TIMM10, TMX1, TOP2A, TSC22D2, TSPAN5, UBE2E3, ZNF195

Column: mmc6.xlsx-A8415_Partition_1_GAM-gene_short_name; mmc6.xlsx-A8415_Partition_1_GAM-gene_id
Genes (47): ARHGDIG, ARL6IP5, ATP6V1G1, B2M, BEX1, BEX2, BEX4, CD81, CLU, COX17, COXFA4, CST3, DPM3, DYNLT3, EIF1, FTL, GABARAPL1, GABARAPL2, GAP43, GNAS, GSTM3, H3-3B, HPCAL1, MAP1LC3A, MAP1LC3B, MGARP, MLLT11, MXRA7, NDN, NLRP1, OAZ1, PCSK1N, PLD3, PSAP, SARAF, SBDS, SCG2, SELENOM, SELENOW, SNRPN, STMN4, TCEAL6, TMEM176A, TMEM176B, TMEM59L, TUBB2A, UCHL1

Column: mmc6.xlsx-A8552_Partition_1_GAM-gene_short_name; mmc6.xlsx-A8552_Partition_1_GAM-gene_id
Genes (1580): ABCA5, ABI1, ABLIM3, ACAP1, ACHE, ACOT7, ACVR2A, ACYP2, ADA2, ADCY1, ADCYAP1, ADCYAP1R1, ADD1, ADGRL3, AFAP1L2, AFDN, AFF3, AGAP2, AGAP3, AGGF1, AGO3, AGPAT2, AGPS, AGRN, AGTR1, AHI1, AHNAK2, AIG1, AJAP1, AK4, AKAP11, AKAP12, AKAP14, AKAP6, AKAP7, AKAP9, AKR1C1, ALCAM, ALDH2, ALDH3A2, ALDOC, ALKBH7, AMER2, AMPH, ANGPTL1, ANK2, ANK3, ANKEF1, ANKH, ANKIB1, ANKMY2, ANKRA2, ANKRD12, ANKRD13D, ANKRD46, ANKRD50, ANKS1B, ANKS3, ANXA2, ANXA5, ANXA6, AP1AR, AP1G2, AP1S1, AP2B1, AP3B2, APBB1, APC, APC2, APLP1, APP, ARB2A, ARF3, ARFGEF1, ARFGEF3, ARHGAP12, ARHGAP21, ARHGAP23, ARHGAP35, ARHGAP45, ARHGAP5, ARHGDIB, ARHGDIG, ARHGEF1, ARHGEF7, ARID1B, ARL4C, ARL6IP5, ARL8A, ARL8B, ARMC10, ARMCX1, ARMCX2, ARMCX3, ARPC1B, ARPC3, ARPC5, ARPP21, ASAH1, ASGR1, ASTN1, ATAD1, ATAT1, ATCAY, ATF2, ATL1, ATMIN, ATN1, ATOSB, ATP13A2, ATP1A3, ATP1B1, ATP2B4, ATP5IF1, ATP6AP1, ATP6AP2, ATP6V0A1, ATP6V0B, ATP6V0E2, ATP6V1A, ATP6V1C1, ATP6V1D, ATP6V1E1, ATP6V1G1, ATP6V1G2, ATP6V1H, ATP8A2, ATP9A, ATRN, ATXN1, ATXN2, ATXN7L3B, AUTS2, B4GAT1, BAIAP2, BASP1, BAZ2A, BBC3, BBLN, BCAP29, BCL2, BCL2L2, BEND6, BET1, BEX2, BEX3, BEX4, BEX5, BICD1, BLCAP, BLOC1S2, BLTP3B, BLVRB, BMPR2, BNIP3, BNIP3L, BOD1L1, BRD10, BRI3, BSDC1, BTBD10, BTBD3, BTBD8, BTG1, BTN3A2, C12orf57, C12orf76, C14orf132, C19orf12, C1D, C1orf122, C2CD4C, C9orf72, CABP4, CACNA1E, CACNA2D1, CACNB1, CACNG2, CACNG8, CADM3, CADPS, CALCOCO1, CALM1, CALM2, CALY, CAMK2B, CAMK2G, CAMK2N1, CAMK2N2, CAMKMT, CAMLG, CAMTA1, CAP1, CAPRIN2, CARD19, CASD1, CATSPERG, CBLN2, CCBE1, CCDC107, CCDC112, CCDC136, CCDC146, CCDC157, CCDC171, CCDC184, CCDC24, CCDC30, CCDC91, CCDC92, CCM2, CCNG2, CCSER2, CCT2, CCZ1, CD163L1, CD200, CD24, CD44, CD63, CD74, CD9, CD99L2, CDC37, CDC42, CDC50A, CDH12, CDK11A, CDK14, CDK5R1, CDKL2, CDKL5, CDKN2A, CDKN2D, CDO1, CDS2, CELF4, CELF5, CEND1, CEP104, CEP126, CEP170, CEP290, CERS4, CERS5, CERT1, CETN2, CFAP20, CFAP36, CFAP46, CHD5, CHGB, CHL1, CHMP4A, CHMP5, CHRM2, CHRNB1, CIMAP1B, CIRBP, CITED4, CLASP2, CLCN3, CLDN3, CLIP1, CLIP2, CLIP3, CLSTN1, CLSTN2, CLSTN3, CLU, CLVS2, CMAS, CMIP, CMPK1, CNPY2, CNTFR, CNTN1, CNTNAP1, CNTNAP4, COA8, COL18A1, COQ10A, COX19, COX20, COXFA4L2, CPAMD8, CPE, CPEB4, CPNE3, CPT1A, CRBN, CREBRF, CREG2, CRIP2, CRK, CRYBG1, CRYGC, CSNK1G1, CSPG5, CSRNP3, CSTPP1, CTNNA2, CTNNBIP1, CTNND2, CTXN2, CUL4B, CXADR, CXCR4, CXXC4, CYBA, CYLD, CYP2E1, CYP3A5, CYP46A1, CYP4X1, DAAM1, DACH1, DAD1, DCAF12L2, DCC, DCLK1, DCTN1, DCTN2, DCTN5, DCX, DDAH2, DDC, DDT, DENND5B, DGKB, DGKK, DGKQ, DHDDS, DHRS1, DISP2, DKK1, DKK3, DLC1, DLD, DLG3, DLG4, DMTN, DNAAF1, DNAAF4, DNAAF9, DNAH9, DNAJB14, DNAJB6, DNAJB9, DNAJC4, DNAJC6, DNM1, DOC2B, DOCK4, DOP1B, DPP6, DPYSL2, DPYSL3, DRAP1, DRC11, DRC9, DSEL, DST, DSTN, DTNA, DTX3, DTX4, DUSP18, DUSP23, DYNC1H1, DYNC1I2, DYNC1LI2, DYNLL1, DYNLL2, DYNLRB1, DYNLT3, EAPP, ECEL1, EEF1A1, EEF2, EEIG2, EFCAB10, EFNB3, EHBP1L1, EID2B, EIF1B, EIF3E, EIF4A2, EIF4B, EIF4G3, ELAVL2, ELAVL3, ELAVL4, ELFN1, ELMO1, ELOVL4, EML2, ENDOV, ENHO, ENKUR, ENO2, ENPP4, EPB41L1, EPB41L4A, EPHA5, EPHA6, EPHB6, EPS15, EPS8L1, EPS8L2, ERC1, ERICH2, ERICH3, ERLEC1, ERP29, ESYT1, ESYT2, ETV1, EXOC1, EXOC4, EYA4, FABP3, FABP6, FADS3, FAIM2, FAM114A1, FAM120B, FAM133A, FAM13B, FAM13C, FAM171B, FAM174A, FAM177A1, FAM199X, FAM20C, FAM219A, FAM220A, FAM221A, FAM227B, FAM228B, FAM229A, FAM229B, FAM3C, FAT4, FBLL1, FBXL16, FBXL17, FBXL20, FBXO2, FBXO30, FBXO36, FBXO44, FBXW7, FDX2, FEM1B, FEV, FGF12, FGF20, FIBP, FILIP1, FIS1, FKBP1A, FKBP1B, FLOT2, FLRT3, FLYWCH2, FMN1, FNBP1L, FNDC10, FNDC9, FOSB, FRAT1, FRRS1L, FRY, FSD1L, FSTL3, FSTL5, FUCA2, FXR1, FXR2, FXYD7, GABARAP, GABARAPL1, GABARAPL2, GABBR1, GABRB1, GAL3ST1, GALNT11, GAN, GAP43, GAREM1, GARNL3, GARRE1, GASK1B, GATA3, GCA, GCHFR, GDAP1, GDI1, GET1, GFRA2, GIT1, GIT2, GKAP1, GLCCI1, GLRB, GMDS, GNA12, GNAO1, GNAZ, GNB1, GNB2, GNB5, GNG11, GNG2, GNG3, GNG7, GNGT1, GNPTAB, GOLGA1, GOLGA2, GOLGA3, GOLGA8A, GOLGA8B, GOLGB1, GPATCH2, GPATCH2L, GPC2, GPR137, GPR153, GPR155, GPR162, GPRASP3, GPS2, GPX4, GRB10, GRIA1, GRIA2, GRIK2, GRIN1, GRINA, GRIPAP1, GRK3, GSDME, GSPT2, GSTK1, GSTM3, GTF2H5, GTF2I, GTF2IRD2, GTSF1, GUCA1A, GUCY1B1, HAP1, HARS1, HAS3, HBP1, HCFC1R1, HDAC9, HEBP1, HEBP2, HECA, HECTD4, HENMT1, HES4, HGSNAT, HHIP, HIF1AN, HIP1, HIP1R, HIPK2, HK1, HLA-B, HLA-DPB1, HLA-DRA, HLA-E, HMGCLL1, HOXC8, HOXC9, HOXD11, HPCAL4, HR, HS6ST3, HSD11B1L, HSDL1, HSF2, HSPA12A, HSPB8, HYDIN, ICA1, ICA1L, ID4, IDH1, IDS, IFI27L2, IFI6, IFT20, IFT22, IGBP1, IGF1R, IGFBP5, IGFBP6, IGLON5, IL13RA2, IMPA1, INA, INAFM1, ING4, INIP, INSL3, INTU, IQCE, IQCJ, IQCK, IQCN, IRGQ, IRS2, ITFG1, ITGB8, ITM2B, ITSN1, JAK1, JAK3, JAZF1, JPH3, JPH4, JUP, KALRN, KATNAL1, KCNB1, KCNH1, KCNMA1, KCNMB4, KCNQ3, KCTD16, KCTD7, KDM4A, KDM5B, KDM6B, KIAA0232, KIDINS220, KIF1A, KIF1B, KIF21A, KIF3A, KIF3B, KIF3C, KIF5A, KIF5C, KIF9, KIFAP3, KIFC2, KLC1, KLF2, KLF9, KLHDC10, KLHDC2, KLHDC8B, KLHDC9, KLHL14, KLHL24, KLHL28, KLHL35, KLHL7, KLHL9, KLRG1, KMT2E, KNDC1, KRABD5, KRAS, KRT19, KSR2, L1CAM, LACTB, LAGE3, LAMTOR3, LANCL2, LASP1, LASP1NB, LBH, LDAF1, LETMD1, LGALS1, LGI3, LHFPL3, LIN7B, LINGO2, LMBR1, LMBR1L, LMLN, LMNTD2, LNX1, LONRF2, LPCAT2, LPIN2, LRFN1, LRP1, LRP2BP, LRRC24, LRRC49, LRRC61, LRRC75B, LRRCC1, LRRFIP1, LRRIQ1, LRRN3, LSAMP, LTB, LTBP3, LTBP4, LTN1, LUZP2, LY6H, LYPLA2, LYRM9, LZIC, LZTS3, M6PR, MACF1, MACO1, MACROD2, MAD1L1, MADD, MAGEA10, MAGEA11, MAGEA4, MAGED1, MAGED2, MAGEE1, MAGEH1, MAGI2, MAOA, MAP1A, MAP1B, MAP1LC3A, MAP1LC3B, MAP1LC3B2, MAP2, MAP2K4, MAP2K6, MAP4, MAP6, MAP7, MAP9, MAPK8IP2, MAPRE3, MAPT, MARCHF11, MARCKSL1, MARF1, MATCAP2, MBLAC1, MBOAT7, MCAM, MCF2, MCF2L, MCFD2, MEAF6, MED10, MED29, MED31, MEGF8, METRN, METRNL, MFSD6, MGAT4A, MGAT4C, MGST3, MICOS10, MICU3, MIGA1, MINDY2, MKRN1, MKRN3, MLF2, MLIP, MLLT11, MMD, MMEL1, MMP24OS, MOAP1, MOK, MORN4, MOSMO, MPHOSPH8, MPP2, MPP3, MPPED2, MRAS, MRPS21, MRPS33, MT-ATP6, MT-ATP8, MT-CO2, MT-CO3, MT-CYB, MT-ND2, MT-ND4, MT1F, MTFR1L, MTHFR, MTMR9, MTPN, MTRF1L, MTSS1, MTURN, MVP, MYADM, MYL12B, MYL6, MYL6B, MYO18A, MYO1C, MYO1D, MYO3B, MYO5A, MYT1L, N4BP2, NAA10, NACA, NACA2, NACAD, NAGK, NAP1L3, NAP1L5, NAPB, NAPG, NAV1, NAV3, NBDY, NBEA, NBEAL1, NBPF1, NCAM2, NCAN, NCBP3, NCDN, NCKAP5L, NCOA1, NCOA2, NCOA7, NCS1, NDN, NDRG1, NDRG2, NDRG4, NDUFA13, NDUFA5, NDUFS5, NEBL, NECAP1, NECTIN4, NEDD8, NEFL, NEGR1, NEIL1, NEK1, NELL2, NEMF, NEXMIF, NFATC4, NFE2L3, NGLY1, NHERF2, NHLH2, NHSL2, NICOL1, NIPAL3, NISCH, NKAIN4, NLRP1, NME3, NME5, NNAT, NOC2L, NOL3, NOPCHAP1, NOVA1, NOX3, NPAS3, NPB, NPC2, NPTN, NPY, NRBF2, NRBP2, NRCAM, NREP, NRXN1, NRXN2, NSA2, NSF, NSG1, NSG2, NTM, NTRK3, NUB1, NUDCD3, NUDT2, NXN, NXPH1, NYAP1, NYAP2, OCEL1, ODF2L, OFD1, OLFM2, OLFM3, OPRM1, OPTN, ORAI2, ORC4, OSTF1, OSTM1, PACRG, PAFAH1B1, PAG1, PAGE2, PAGE5, PAK3, PAK5, PALM, PALM3, PAPPA, PARK7, PARP3, PARVA, PBX1, PBXIP1, PCBP3, PCDH17, PCDH9, PCDHA10, PCDHB3, PCDHGA3, PCED1A, PCLO, PCMT1, PCMTD1, PCMTD2, PCNX4, PCSK1N, PCYOX1, PCYT2, PDCD2, PDE3A, PDE4DIP, PDLIM5, PEG10, PEG3, PEMT, PEX1, PFDN5, PFDN6, PFKL, PGM2L1, PGPEP1, PGRMC1, PHACTR2, PHACTR3, PHC1, PHF14, PHF24, PHPT1, PHTF1, PHYHIP, PIERCE1, PIGP, PIK3C3, PIK3CA, PIK3CD, PIK3R1, PINK1, PIP4K2B, PIPOX, PIRT, PITHD1, PITPNA, PJA1, PJA2, PKHD1, PKIA, PKIB, PLAAT3, PLCB1, PLCB4, PLCXD3, PLD3, PLD5, PLEC, PLEKHB2, PLEKHM3, PLPP2, PLPP4, PLPPR2, PLPPR3, PLPPR4, PLXNA2, PLXNA3, PLXNA4, PNCK, PNMA2, PNMA3, PNMA6A, PNMA8A, PNMA8B, PNMA8C, PNPLA8, PNRC1, PODNL1, POLR2K, POR, PPARA, PPCS, PPEF1, PPFIA2, PPIL4, PPIL6, PPIP5K2, PPL, PPM1H, PPP1R12A, PPP1R9A, PPP2CB, PPP2R2B, PPP3CB, PRAME, PRDM2, PRDX5, PREPL, PRH1, PRKACB, PRKAG1, PRKAG2, PRKAR1B, PRKAR2B, PRKCA, PRKCE, PRKCSH, PRKCZ, PRMT2, PROS1, PRPH, PRR5, PRUNE2, PRXL2B, PSAP, PSD, PSENEN, PSMA2, PSMB4, PSMB5, PSMD10, PSME1, PSME2, PTBP3, PTEN, PTGER3, PTGFR, PTMS, PTPN12, PTPN5, PTPRA, PTPRD, PTPRF, PTPRN, PTPRN2, PUM1, PURA, PYCARD, R3HDM2, RAB10, RAB2A, RAB2B, RAB39B, RAB3A, RAB3B, RAB3C, RAB4A, RAB6A, RAB6B, RABAC1, RABGAP1L, RABL2A, RAC1, RALA, RALGAPA1, RALGPS2, RAMP3, RAP1GAP2, RAP2A, RARRES2, RARS1, RARS2, RASA1, RASAL2, RASD1, RASGRP2, RASSF7, RB1CC1, RBFOX1, RBFOX2, RBMS3, RC3H1, RCAN3, REEP1, REEP5, RERE, RESF1, RETREG1, RETREG2, REV3L, RGS14, RGS17, RGS4, RGS7, RGS9, RHBDD2, RHOC, RHOQ, RIC8B, RILPL1, RIMBP2, RIMS1, RIMS3, RIT2, RLF, RLIM, RMND1, RNF11, RNF152, RNF175, RNF182, RNF19A, RNF19B, RNF212, RNF217, RNPC3, ROGDI, RPAIN, RPAP2, RPL11, RPL13A, RPL23, RPL26, RPL3, RPL31, RPL34, RPL6, RPRM, RPS10, RPS12, RPS6KA2, RPS6KC1, RPS8, RRAGB, RSPH1, RSPH3, RSPO4, RSRP1, RTL5, RTL8C, RTN1, RTN3, RTN4, RTP5, RUFY2, RUFY3, RUNDC3B, RUSC1, RUSC2, S100A6, S100B, SAMD14, SAMD15, SAMD9, SAMTOR, SANBR, SARAF, SAT2, SATB1, SCAPER, SCD5, SCG2, SCG3, SCG5, SCN2A, SCN3A, SCN7A, SCN9A, SCOC, SCRN1, SCYL2, SDF2, SDSL, SEC61A2, SECISBP2L, SEL1L, SELENOM, SELENOW, SEMA3D, SEPTIN4, SERINC1, SERINC2, SERINC3, SERP2, SERPINA5, SERPINI1, SEZ6L2, SFRP1, SGK1, SGTB, SH3BGRL3, SH3BP2, SH3BP5, SH3GL2, SH3GLB1, SH3KBP1, SH3PXD2A, SHC1, SHFL, SHTN1, SIGIRR, SIN3A, SIX3, SKI, SKP1, SLC12A5, SLC12A6, SLC18A2, SLC18A3, SLC22A17, SLC25A27, SLC25A36, SLC26A11, SLC29A4, SLC35B4, SLC35E3, SLC43A2, SLC4A8, SLC5A2, SLC67A1, SLC6A15, SLC6A2, SLC9A6, SLC9D1, SLF1, SLITRK6, SLU7, SMAP1, SMAP2, SMARCA1, SMARCA2, SMARCD3, SMIM10, SMIM10L2A, SMIM10L2B, SMIM14, SMIM28, SMIM29, SMPD3, SNAP25, SNAP91, SNAPC2, SNCA, SNCG, SND1, SNRK, SNRPN, SNX10, SNX14, SOCS7, SOD2, SORBS2, SOS2, SOX15, SOX4, SPAG6, SPAG7, SPAST, SPATA20, SPATA22, SPATA6, SPATS2L, SPECC1, SPEF1, SPINT2, SPOPL, SPRING1, SPSB3, SPTAN1, SPTBN1, SRCIN1, SRD5A1, SRGAP1, SRGAP3, SRI, SRP54, SRPK2, SRRM4, SSTR2, SSU72, ST6GALNAC5, ST8SIA1, ST8SIA4, STAM, STARD3NL, STAT1, STAT2, STAU2, STEEP1, STK32A, STMN1, STMN2, STMN3, STMN4, STMP1, STRAP, STUB1, STX12, STX1A, STX1B, STX7, STXBP1, STXBP5, STXBP5L, STYXL1, SUDS3, SULF1, SULT4A1, SV2C, SVBP, SVOP, SWT1, SYBU, SYCE1, SYF2, SYN1, SYN3, SYNE1, SYNGR3, SYNJ2BP, SYNM, SYNPR, SYNRG, SYP, SYT1, SYT11, SYT17, SYT5, TAC3, TACR1, TAF13, TAFA2, TAGLN2, TAGLN3, TAOK1, TAOK3, TAPBP, TAX1BP1, TBC1D17, TBC1D20, TBC1D9, TBCB, TBCE, TBCK, TBPL1, TCAF1, TCEAL2, TCEAL4, TCEAL5, TCEAL6, TCEAL7, TCF25, TCP11L2, TENM1, TERF2IP, TEX26, TFPT, TG, TGFBR3L, THRA, TIMP2, TIPRL, TLCD2, TLN2, TM2D3, TMBIM4, TMBIM6, TMCC3, TMED7, TMEFF2, TMEM106B, TMEM130, TMEM134, TMEM14A, TMEM150C, TMEM167B, TMEM169, TMEM170B, TMEM176A, TMEM176B, TMEM178B, TMEM181, TMEM196, TMEM230, TMEM232, TMEM242, TMEM245, TMEM50A, TMEM52, TMEM54, TMEM59L, TMEM74B, TMEM91, TMOD1, TMOD2, TMSB10, TMSB4X, TMTC2, TNFAIP1, TNIK, TNKS, TNNT1, TOB1, TOM1L2, TOX4, TP53BP1, TP53INP1, TP53TG3D, TPPP3, TPRG1L, TPST1, TPT1, TRAPPC14, TRAPPC3, TRAPPC6B, TRH, TRIL, TRIM16, TRIM2, TRIM36, TRIM73, TRNP1, TRO, TSC22D3, TSGA10, TSHZ2, TSPYL1, TSPYL2, TSPYL4, TSPYL5, TSTD1, TTBK2, TTC14, TTC19, TTC3, TTC5, TTC9, TTC9B, TTLL7, TUBA1A, TUBB, TUBB2A, TUBB2B, TUBB4A, TXNDC17, TXNIP, UBA6, UBC, UBE2B, UBE2D4, UBE2E2, UBE2H, UBE2L6, UBE4B, UBFD1, UBN2, UBXN1, UCHL1, UFC1, UFM1, UHMK1, ULK1, ULK2, UMAD1, UNC119, UPP1, UQCRH, USP11, USP15, USP22, USP8, VAMP1, VAMP2, VAT1, VAT1L, VCPKMT, VIP, VMA21, VMA22, VPS35, VPS36, VPS37D, VPS41, VPS4B, VPS50, VPS53, VSIG10L, VTA1, WASHC2C, WASHC3, WDR19, WDR47, WDR86, WFDC2, WHR1, WIPF3, WIPI1, WNK3, WNT4, WNT6, WSB1, XIAP, XKR6, XPR1, XYLT1, YES1, YIPF3, YJEFN3, YKT6, YPEL1, YPEL2, YPEL3, YPEL5, YWHAB, YWHAG, YWHAH, YWHAZ, ZBBX, ZBTB20, ZBTB38, ZBTB8B, ZC2HC1A, ZC3H6, ZCCHC12, ZCCHC17, ZCCHC7, ZDHHC17, ZDHHC2, ZDHHC21, ZER1, ZFC3H1, ZFHX3, ZFP28, ZFP90, ZKSCAN1, ZMAT1, ZMYM4, ZNF12, ZNF226, ZNF25, ZNF277, ZNF33B, ZNF460, ZNF518A, ZNF528, ZNF595, ZNF605, ZNF622, ZNF667, ZNF677, ZNF791, ZNF84, ZNF91, ZNHIT1, ZSCAN18, ZSWIM7, ZSWIM8, ZYG11B

Column: mmc9.xlsx-Sheet1-gene
Genes (625): ACTB, ACTG1, AKAP12, ALCAM, ALDH2, ALK, ALYREF, ANAPC11, ANK2, ANP32A, ANXA2, AP2B1, AP2S1, APP, ARGLU1, ARHGAP36, ARL4C, ARPC3, ARPC5, ASAH1, ATF3, ATP1B1, ATP5F1E, ATP5IF1, ATP5MC1, ATP5MC2, ATP5MC3, ATP5ME, ATP5MF, ATP5MG, ATP5MK, ATP5PD, ATP5PF, ATP6V0B, ATP6V1F, ATXN7L3B, B2M, BASP1, BAX, BBLN, BEX1, BEX2, BEX3, BEX4, BIRC5, BOD1L1, BPTF, BRI3, BTBD3, BTF3, BTG2, BUD31, C11orf96, C12orf76, C1QBP, C1orf122, CALM1, CALM2, CALY, CAMK2N1, CARTPT, CBX1, CBX3, CBX5, CCND1, CCNI, CCT4, CD24, CD44, CD63, CD74, CD81, CD9, CDC37, CDC42, CDH2, CDK6, CDKN1C, CELF4, CENPF, CENPV, CENPX, CFL1, CHCHD2, CHGA, CHGB, CIRBP, CLSTN2, CLTA, CLU, CNN3, COMMD6, COPS9, COX17, COX4I2, COX5B, COX6A1, COX6B1, COX6C, COX7A2, COX7A2L, COX7C, COX8A, COXFA4, COXFA4L2, CRABP1, CRH, CRIP1, CUTA, CYBA, CYGB, DAD1, DBH, DBI, DDAH2, DDC, DDX17, DDX21, DDX24, DDX5, DEK, DKK1, DLK1, DNAJB1, DNAJB6, DPYSL2, DST, DSTN, DTYMK, DUSP1, DUSP23, DUT, DYNC1H1, DYNC1LI2, DYNLL1, EEF1A1, EEF1A2, EEF1B2, EEF2, EGR1, EID1, EIF1, EIF3A, EIF3E, EIF3F, EIF3G, EIF3K, EIF4A2, EIF4EBP1, EIF5A, EIF5B, ELAVL2, ELAVL4, ELOB, ENO1, ENO2, ERC1, ERH, ERP29, ETV1, EXOC4, FABP5, FABP6, FAM177A1, FAU, FIS1, FOS, FSTL5, FTH1, FTL, FUS, GABARAPL2, GADD45GIP1, GAL, GAP43, GEM, GLCCI1, GNAO1, GNAS, GNB2, GNG11, GNG2, GNG3, GNG5, GPR155, GPR22, GSTM3, GSTP1, GTF2I, GUK1, H1-0, H1-10, H1-2, H1-3, H1-4, H1-5, H2AC25, H2AZ1, H3-3A, H3-3B, H4C3, HAND2, HEBP2, HLA-DRA, HMGB1, HMGB2, HMGN1, HMGN2, HNRNPA2B1, HNRNPA3, HNRNPAB, HNRNPD, HNRNPH1, HNRNPU, HSBP1, HSP90AA1, HSP90AB1, HSP90B1, HSPA1A, HSPA1B, HSPA5, HSPB1, HSPD1, HSPE1, HSPH1, ICA1, ID1, ID4, IDS, IER2, IFI6, IGFBP2, IGFBP5, INA, ITGB1, ITM2B, JPT1, JUN, JUNB, JUND, KIF21A, KIF3A, KIF5A, KIF5C, KLC1, KPNB1, KRT10, KRT19, KTN1, LAMTOR4, LDHA, LGALS1, LMNA, LMO4, LSM5, LSM7, LUC7L3, LY6H, MAGEA4, MAGED2, MAOA, MAP1A, MAP1B, MAP1LC3A, MAP1LC3B, MAP9, MAPT, MARCKS, MARCKSL1, MDK, MEIS2, MGAT4C, MICOS13, MIF, MKI67, MLLT11, MMD, MRPL12, MRPL33, MRPL41, MRPS21, MRPS23, MRPS26, MRPS34, MRPS7, MT-ATP6, MT-ATP8, MT-CO1, MT-CO2, MT-CO3, MT-CYB, MT-ND1, MT-ND2, MT-ND3, MT-ND4, MT-ND4L, MT-ND5, MTDH, MTPN, MTURN, MXRA7, MYCN, MYL6, MYL6B, MZT2A, MZT2B, N4BP2L2, NACA, NCOA7, NDRG4, NDUFA1, NDUFA13, NDUFAF8, NDUFB1, NDUFB11, NDUFB2, NDUFB7, NDUFC1, NDUFS5, NEDD8, NEFL, NEFM, NICOL1, NLRP1, NME1, NME3, NME4, NNAT, NPB, NPM1, NPW, NPY, NR4A1, NRCAM, NREP, NRP2, NSD3, NSG1, NSG2, NT5DC2, NUCKS1, NUCLEOLIN, NUSAP1, OAZ1, ODC1, OST4, PA2G4, PAFAH1B1, PAGE5, PARK7, PCBP2, PCDH9, PCLO, PCP4, PCSK1N, PDIA3, PEBP1, PEG10, PFDN2, PFDN5, PFN1, PGAM2, PGM2L1, PHB1, PHF14, PHOX2A, PHOX2B, PIK3R1, PJA2, PLCG2, PMAIP1, PNISR, PNMA5, POLR2L, POMP, PPDPF, PPIA, PPIB, PPM1G, PPP1CB, PPP1R14B, PRCD, PRDX1, PRDX2, PRDX4, PRDX5, PRELID1, PRKAR2B, PRKDC, PRMT1, PRPH, PSIP1, PSMA7, PSMB1, PSMB3, PSMB5, PSMC5, PTMA, PTMS, PTN, PTPRA, RAB2A, RAB3B, RABAC1, RAC1, RACK1, RALA, RAMP1, RANBP1, RBM3, RBM39, RBP1, RGS4, RGS5, ROMO1, RPAIN, RPL10, RPL10A, RPL11, RPL12, RPL13, RPL13A, RPL14, RPL15, RPL18, RPL18A, RPL19, RPL21, RPL22L1, RPL23, RPL23A, RPL24, RPL26, RPL27, RPL27A, RPL28, RPL29, RPL3, RPL30, RPL31, RPL32, RPL34, RPL35A, RPL36, RPL36A, RPL37, RPL37A, RPL38, RPL39, RPL4, RPL41, RPL5, RPL6, RPL7, RPL8, RPL9, RPLP0, RPLP1, RPLP2, RPRM, RPS10, RPS12, RPS13, RPS15, RPS15A, RPS16, RPS17, RPS18, RPS19, RPS2, RPS20, RPS21, RPS23, RPS24, RPS25, RPS26, RPS27, RPS27A, RPS28, RPS29, RPS3, RPS4X, RPS5, RPS7, RPS8, RPS9, RPSA, RSL24D1, RTN1, RTN4, S100A10, S100A11, S100A6, SARAF, SATB1, SCG2, SCG3, SCG5, SCN9A, SCOC, SEC61B, SEC61G, SELENOW, SEM1, SEPTIN7, SERBP1, SERF2, SERINC1, SERPINF1, SET, SEZ6L2, SFPQ, SFRP1, SH3BGRL3, SIVA1, SKP1, SLC25A3, SLC25A6, SLIRP, SMIM28, SNAP25, SNCA, SNCG, SNRPB, SNRPD2, SNRPD3, SNRPE, SNRPG, SNRPN, SOD1, SON, SOX11, SOX4, SPATS2L, SPTAN1, SPTBN1, SRGAP3, SRI, SRP14, SRP9, SRSF2, SRSF9, SSR2, ST13, STMN1, STMN2, STMN4, STMP1, STUB1, SUB1, SUMO1, SUMO2, SUPT16H, SYT1, TAGLN2, TAX1BP1, TBX3, TCAF1, TCEAL7, TCF4, TH, TIMM13, TIMM8B, TIMP3, TMA7, TMEM176A, TMEM176B, TMEM256, TMEM258, TMEM59, TMSB10, TMSB4X, TOMM20, TOMM7, TOP2A, TPI1, TPT1, TRMT112, TSPO, TTC3, TTC9B, TUBA1A, TUBB, TUBB2A, TUBB2B, TUBB4B, TUSC3, TXNDC17, TXNL4A, TYMS, UBB, UBC, UBE2H, UBE2M, UBE2S, UBL5, UCHL1, UQCR10, UQCR11, UQCRB, UQCRH, UQCRQ, USP22, VAMP2, VAT1, VEGFA, VEGFB, VGF, VIM, VIP, VSNL1, WDR83OS, WSB1, WTAP, XRCC5, YBX1, YWHAB, YWHAE, YWHAG, YWHAH, YWHAZ, ZDBF2, ZNF428, ZNF704, ZNHIT1

Column: mmc15.xlsx-Hh_transduction_sruvival-gene
Genes (6): GLI1, GLI2, GLI3, PTCH1, PTCH2, SMO

Column: mmc16.xlsx-Sheet1-gene
Genes (103): ANXA1, ANXA2, AP1S2, ARHGAP15, CAVIN3, CCL2, CCN1, CD59, CD63, CD81, CD9, CD99, CDH19, CEBPD, CHL1, CLIC4, CMTM5, CNN3, CNP, COL14A1, COL1A2, COL3A1, COMT, CRYAB, CSRP1, CST3, CTNNAL1, CTSC, DAD1, DBI, DST, DYNLL1, EDNRB, EGR1, EMP2, FTH1, FXYD1, GATM, GFRA3, GPM6B, HSP90B1, HSPG2, IFITM3, IGFBP2, IGFBP4, ITGB8, ITIH5, ITM2B, KCTD12, LAMA4, LGALS1, LGALS3, MAL, MARCKS, MATN2, MDK, METRN, MIA, MPZ, MT-ND4L, NRN1, NRXN1, NTM, PDLIM4, PEBP1, PHLDA1, PLAC9, PLEKHA4, PLP1, PMP2, PMP22, PPDPF, PPIA, PPIB, PRNP, PROS1, QKI, RARRES2, RDX, RELN, RHOC, S100A10, S100A11, S100A6, S100B, SCN7A, SELENOM, SELENOW, SEMA3B, SERF2, SERTAD1, SNCA, SPARC, TIMP1, TIMP3, TMEM176A, TMEM176B, TSC22D4, TTYH1, TUBA1A, VIM, VWA1, ZEB2

Column: mmc17.xlsx-NicheNet_Stats-target
Genes (8): HEY1, MYH9, NKX6-1, PML, PTCH1, TLE1, TLE3, VEGFA
